Paper: PMC4427745
Source: Rummagene, which extracts columns of genes from supplementary tables. Genes are given as human symbols even where the study used another organism, and not in the table's order.

Column: jvms-77-439.pdf-2-Gene
Genes (12): TLR5, TLR1, IL6, SDHA, TLR9, NOD1, HMBS, TLR2, NOD2, TLR4, TBP, TLR6
